Paper: PMC4446540
Gene lists read by software from the paper's tables and supplementary files (Rummagene). Names were converted to human gene symbols, whatever the organism studied; row order is not kept.

Column: DataSheet1.DOCX-0-GENE
Caption: Click here for additional data file
Genes (5): BAX BDNF GAPDH HMOX1 NQO1

Column: DataSheet2.XLSX-CombinedTargets-Submitted_to_Reactome
Caption: Click here for additional data file
Genes (1633): ABCA3 ABCA7 ABCC3 ABCD1 ABHD14A ABI2 ACAA2 ACACA ACADVL ACD ACER3 ACKR3 ACOT8 ACOX1 ACOX3 ACSL1 ACSL4 ACSL6 ACSM3 ACSS1 ACSS2 ACTA2 ACTB ACTG1 ACVR1B ADAM10 ADAM15 ADARB1 ADCY1 ADCY7 ADGRE2 ADH5 ADI1 ADK AFDN AGO1 AGO2 AGO3 AGPAT1 AGPAT2 AIMP2 AIP AK1 AK3 AK6 AKAP13 AKR1B1 AKR7A2 AKR7L AKT1S1 AKT2 ALAD ALAS2 ALDH6A1 ALDH9A1 ALDOA ALG1 ALG13 ALG3 AMACR AMER1 AMOT AMOTL2 AMPD3 ANAPC4 ANAPC5 ANK3 ANO10 ANO7 ANO9 ANP32A AP1B1 AP1G1 AP1M1 AP2A1 AP2A2 AP2B1 AP2M1 AP2S1 APH1A APLNR APOL2 APOL4 ARF3 ARF5 ARFGAP3 ARFGEF2 ARG2 ARHGAP1 ARHGAP24 ARHGAP26 ARHGAP29 ARHGAP32 ARHGAP33 ARHGAP35 ARHGDIB ARHGEF12 ARHGEF17 ARHGEF28 ARHGEF3 ARHGEF9 ARID1A ARID1B ARID4A ARID5B ARL3 ARPC4 ARPC5 ARPP19 ARRB1 ARSB ARSG ARTN ARV1 ASAP1 ASB1 ASB9 ASIC1 ASNS ASS1 ATF1 ATF7IP ATG7 ATM ATP1B3 ATP2B4 ATP2C1 ATP2C2 ATP5F1D ATP6V0A2 ATP6V0E1 ATP6V1B2 ATP6V1D ATP7A ATP8B2 ATRIP ATXN7 AUH AURKA AURKB AXIN2 AXL AZIN2 B3GNT4 B4GALT1 B4GALT3 B9D1 BAD BAZ2A BBIP1 BBS1 BBS2 BBS4 BCAN BCAT2 BCL2 BCL9 BHLHE41 BID BIRC3 BIRC5 BLM BLOC1S1 BLOC1S3 BLZF1 BMAL2 BMI1 BMP1 BMP7 BRAF BRCA1 BRD4 BRIP1 BRPF3 BTD BTRC C1QBP C2CD5 CABLES1 CABLES2 CACNA1A CACNB1 CACNB3 CAD CADM2 CALD1 CAMK4 CAP1 CAPG CAPN1 CAPZA2 CAPZB CARS1 CASP2 CASP6 CASP7 CASP9 CAT CAVIN1 CBR3 CBX5 CCAR1 CCL22 CCNA2 CCNB1 CCND1 CCND3 CCNE2 CCNL1 CCT3 CD151 CD200 CD320 CD3D CD40 CD44 CD46 CD47 CD86 CDA CDC20 CDC23 CDC25A CDC25C CDC37 CDC5L CDC6 CDC7 CDC73 CDCA5 CDCA8 CDH1 CDH10 CDH2 CDH24 CDK1 CDK4 CDK5R1 CDK6 CDKN1A CDKN2A CDKN2B CDKN2C CDON CDS2 CDT1 CEBPB CENPA CENPK CENPL CENPO CENPQ CENPU CEP152 CEP290 CEP41 CEP83 CERS5 CERS6 CFL1 CFLAR CHD4 CHKA CHKB CHMP2A CHMP3 CHP1 CHPT1 CHRNB4 CHST11 CHST12 CHST6 CISH CKAP5 CLCN3 CLIP1 CLSPN CLTB CMAS CMPK1 CNOT1 CNOT4 CNOT6 CNOT6L CNOT9 COL12A1 COL1A1 COL6A1 COLGALT1 COQ2 COX16 COX4I1 CPLX1 CPLX2 CPSF6 CPT2 CRAT CREB1 CRK CRKL CROT CRTAP CRTC1 CRY2 CSNK1A1 CSNK2A1 CSNK2A2 CTDSP2 CTDSPL CTNNB1 CTNND1 CTSB CTSC CTSD CTSH CUL7 CUX1 CWC15 CXCL11 CXCL16 CXCL2 CXCL3 CXCL8 CXCL9 CYB5R3 CYBB CYBRD1 CYCS CYFIP2 CYP1B1 CYP4F3 CYP51A1 D2HGDH DAAM1 DAG1 DAGLB DBT DCP1B DCTN2 DCTN4 DCTN5 DDX11 DEGS1 DFFA DGAT1 DGKZ DHCR7 DHFR DHRS4 DHX38 DHX9 DIABLO DICER1 DIP2A DISP2 DKK1 DLC1 DLD DLG1 DLG4 DLL1 DMD DNA2 DNAJB6 DNAJB9 DNAJC5 DNAL4 DNER DNM1 DNM1L DNM2 DNMT3A DOCK9 DOLPP1 DPAGT1 DPM2 DPYSL4 DSN1 DSP DST DTYMK DUSP3 DUSP4 DUSP7 DUT DYNC1I2 DYNC1LI2 E2F1 E2F2 E2F3 E2F5 EDC3 EDEM2 EDEM3 EEF1G EEF2K EFNA1 EFNA5 EFNB1 EGFR EHD1 EIF2S2 EIF3G EIF3H EIF4A3 EIF4E2 EIF4E3 EIF4EBP1 EIF4G1 EIF4G3 EIF5A2 ELAVL1 ELK1 ELOVL3 ELP5 EMILIN2 EMILIN3 ENO1 ENO2 ENY2 EP300 EPAS1 EPB41L1 EPC1 EPHA2 EPHA4 EPHA5 EPHB2 EPHB6 EPN2 EPS15L1 ERCC1 ERCC4 ERCC6L EREG ERO1A ESAM ETFDH ETHE1 ETNK1 ETS1 ETS2 EVL EXOC4 EXOSC6 EXT1 EXT2 EZH2 F12 F8 FABP5 FADS3 FAH FANCA FANCB FANCD2 FANCG FANCI FAR2 FARP2 FASN FBL FBXL3 FBXO27 FBXO3 FBXO4 FBXO44 FBXO5 FBXO6 FBXW4 FCER1G FECH FEN1 FERMT2 FES FGD1 FGD3 FGF18 FGF7 FGF9 FGFR1 FGFR1OP2 FGFR2 FGFR3 FGFR4 FGFRL1 FH FHL2 FKBP1A FKBP1B FLOT1 FN1 FOXH1 FOXM1 FRS2 FRS3 FSTL3 FURIN FUS FUT8 FXN FXYD1 FYB1 FYN FZD1 FZR1 G6PD GAB1 GABPB1 GABRG3 GALT GANAB GAPDH GAS1 GATA3 GATA4 GATAD2B GBF1 GCH1 GDA GDE1 GDI1 GEMIN5 GFPT1 GGCX GGT1 GINS1 GINS2 GJC1 GLCE GLS GM2A GMIP GMNN GNA11 GNA12 GNAI2 GNAQ GNAS GNG4 GORASP2 GOSR2 GOT2 GPC1 GPC3 GPHN GPI GPR161 GPR19 GPS2 GRAP2 GRB2 GRHL1 GRHPR GRIN2D GRM7 GRPEL2 GSN GSPT2 GSTM1 GSTT2B GTF2E2 GTF2F1 GTF2H1 GTF3A GTF3C1 GTF3C2 GTF3C3 GTF3C4 GUCY1A1 GXYLT1 GYG1 GYS1 H1-1 H1-2 H1-3 H1-4 H1-5 H2AC1 H2AC11 H2AC12 H2AC13 H2AC14 H2AC15 H2AC16 H2AC17 H2AC18 H2AC19 H2AC20 H2AC21 H2AC25 H2AC4 H2AC6 H2AC7 H2AC8 H2AX H2BC1 H2BC11 H2BC14 H2BC17 H2BC21 H2BC26 H2BC3 H2BC5 H3-3A H3-3B H3-4 H3C1 H3C10 H3C11 H3C12 H3C13 H3C14 H3C15 H3C2 H3C3 H3C4 H3C6 H3C7 H3C8 H4C1 H4C11 H4C12 H4C13 H4C14 H4C15 H4C16 H4C2 H4C3 H4C4 H4C5 H4C6 H4C8 H4C9 HCFC1 HCN3 HCST HDAC1 HDAC7 HDAC8 HEBP1 HECTD3 HERC2 HES1 HGS HGSNAT HIBADH HIF1A HIF1AN HIPK1 HIPK2 HIRA HJURP HJV HK1 HMG20B HMGA2 HMGCL HMGCS1 HMMR HNF4A HNRNPA0 HNRNPA1 HNRNPD HNRNPH1 HNRNPH2 HNRNPK HNRNPL HNRNPM HNRNPU HNRNPUL1 HPRT1 HPSE HRG HS2ST1 HSBP1 HSD17B10 HSD17B12 HSD17B6 HSPA1A HSPA1B HUWE1 HYAL3 ICAM1 ICAM3 ID1 IDH3A IDI1 IFI35 IFIT5 IFNAR2 IFNB1 IFT122 IFT25 IFT57 IGF1 IGF1R IGF2BP1 IGF2BP3 IGFBP2 IGFBP3 IKBKE IL1RN IL2RB IL6 IL6R IMP3 IMPA1 IMPDH1 IMPDH2 ING3 INHBB INPP4A INPP5F INPP5J INPP5K INSIG1 IP6K1 IP6K2 IPO5 IPO8 IQGAP1 IRAK1 IRAK2 IRAK4 IRF4 ITGA6 ITGB5 ITGB8 ITPR3 ITSN1 JADE2 JAG1 JAK2 JAK3 JMJD1C JUN KANSL1 KANSL2 KAT2B KCNAB2 KCNC4 KCND3 KCNK6 KCNQ1 KDELR3 KDM2A KDM4C KDM6A KDM7A KDSR KHK KIF11 KIF15 KIF2A KIF2C KIF4A KIF5B KIT KLB KLC1 KLC2 KLF4 KLHDC3 KLHL9 KLK1 KLRC3 KLRD1 KLRK1 KMT2A KMT2B KMT2D KPNA1 KPNA2 KPNA3 KPNB1 KRT15 LAMA5 LAMC1 LAMC3 LAMP1 LARS1 LATS1 LBR LCLAT1 LCN2 LDHA LDHD LDLR LEF1 LGALS3 LGR4 LIG1 LIN37 LIN9 LMAN1 LMNA LNPEP LOXL1 LOXL2 LOXL3 LPCAT3 LPCAT4 LPGAT1 LRP8 LRPPRC LRRC41 LRRFIP1 LRSAM1 LSM2 LTBP2 LYPLA1 LZTFL1 M6PR MACF1 MAD2L2 MAG MAGED1 MAGT1 MAML1 MAMLD1 MAN2A2 MANEA MAOA MAP2K1 MAP2K2 MAP2K3 MAP2K7 MAP3K1 MAP3K14 MAP3K3 MAP3K7 MAPK1 MAPK13 MAPK3 MAPK8 MAPKAP1 MAPKAPK3 MAPT MASTL MBD3 MBOAT7 MCFD2 MCM10 MCM2 MCM3 MCM4 MCM5 MCM6 MCM7 MCPH1 MDH2 ME1 MED13L MED14 MED15 MED16 MED19 MED21 MED22 MED25 MED31 MED4 MED8 MEF2C MEF2D MEN1 MET METAP1 METTL3 MFAP2 MFN2 MGAT4A MGAT4B MGLL MINK1 MIS18BP1 MLST8 MMAB MMP15 MMP9 MMS19 MND1 MOB1B MOCS2 MOCS3 MOGS MORF4L1 MOV10 MPC1 MPI MPP2 MR1 MRE11 MRPL10 MRPL16 MRPL2 MRPL24 MRPL34 MRPS12 MRPS15 MRPS25 MRPS26 MRPS30 MSH6 MSL1 MSL2 MSN MST1 MTA2 MTAP MTMR2 MTMR6 MTNAP1 MTRF1L MUC1 MVD MYB MYBL1 MYBL2 MYC MYH14 MYH9 MYL9 MYLK MYO1C MYO5A MYT1 NADK NAGS NAMPT NANOG NANP NAPA NAPEPLD NARF NARS1 NBN NCAPD2 NCAPG NCAPH NCBP2 NCOA1 NCOR2 NDST1 NDUFB2 NDUFC1 NDUFV3 NECAP1 NECTIN1 NECTIN2 NEDD4 NEDD8 NELFCD NEO1 NEU1 NEURL1B NFATC1 NFATC3 NFIA NFIC NFIX NFKB1 NFKBIA NFYC NLRC5 NLRX1 NME4 NMT1 NNT NOS3 NOTCH1 NOTCH2 NOTCH3 NOTUM NPHP3 NPW NQO1 NR1D2 NR2F2 NR4A1 NR4A2 NR6A1 NRTN NSD2 NSD3 NSL1 NT5C2 NT5E NT5M NTN1 NUDT3 NUDT5 NUP153 NUP155 NUP160 NUP210 NUP214 NUP42 NUP43 NUP50 NUP62 NUP98 OAS3 OAZ2 OAZ3 OCRL OGT OPN1SW ORAI1 ORC1 ORC6 P3H3 P4HB PABPC1 PACS1 PAG1 PAK4 PALS1 PANX1 PARD3 PARP1 PARVA PATL1 PBX1 PCBD1 PCGF2 PCK2 PCOLCE2 PDE4B PDE5A PDE7A PDGFRA PDGFRB PDIA6 PDK2 PDS5A PDS5B PDXK PELI3 PER2 PEX19 PFDN1 PFN1 PFN2 PGM3 PGR PHC2 PHF19 PHGDH PHKA1 PHKA2 PHLPP2 PI4KB PIGB PIGC PIGF PIGL PIGM PIGQ PIGT PIGX PIK3CA PIK3R2 PIKFYVE PIP5K1A PIP5K1B PKLR PKMYT1 PLA2G10 PLA2G12A PLA2G6 PLAU PLAUR PLCD3 PLCG1 PLD2 PLEKHG5 PLK1 PLK4 PLOD1 PLOD3 PLPP5 PLXNB1 PLXNC1 PMEPA1 PMF1 PNPLA8 POFUT1 POLD1 POLD3 POLR1B POLR1D POLR1F POLR2A POLR2F POLR3E POM121 POM121C PORCN POU2F1 PPA2 PPARG PPFIA1 PPIA PPIP5K1 PPM1A PPP1CA PPP1R12A PPP1R12B PPP2CA PPP2CB PPP2R5C PPP3CA PPP3CC PPP3R1 PRDX1 PREB PRIM1 PRKACA PRKACB PRKAR1A PRKAR2B PRKCB PRKCH PRKCQ PRKDC PRLR PRR3 PRSS1 PRSS3 PSMB2 PSMC3IP PSMD5 PSMD7 PSMD9 PSME1 PSME3 PTCD3 PTCH1 PTEN PTGER2 PTGES3 PTHLH PTPRU PVR PXN PYCR1 PYGB PYGO2 QDPR RAB11FIP2 RAB14 RAB1B RAC2 RAD1 RAD17 RAD23B RAD51 RAD9A RAE1 RAF1 RALB RALGDS RANBP9 RAP1GAP RARA RARG RASA4 RBBP4 RBBP5 RBBP7 RBCK1 RBL1 RBM8A RBP5 RDH11 RDH13 RDH5 RDX RFC3 RFNG RGMB RGS4 RHBG RHEB RHEBL1 RHOC RHOF RHOG RHOU RILP RIPK2 RLF RNASEL RNF114 RNF123 RNF182 RNF25 RNF34 RNGTT ROR2 RPA2 RPGRIP1L RPIA RPL10 RPL15 RPL27A RPL37 RPL37A RPL5 RPL7 RPLP1 RPS15A RPS18 RPS2 RPS23 RPS28 RPS6KA3 RPS7 RPSA RRAS RRM2 RRP8 RSF1 RSU1 RTN4 RTN4R RXRA RYR3 S1PR2 SAA1 SAP130 SAP30BP SAP30L SCARB1 SCLT1 SCMH1 SCN1B SCNN1A SCRIB SDC1 SDCBP SDHA SEC24B SEC31A SEC61A1 SEC61A2 SELPLG SEMA4D SENP1 SENP5 SERPINA1 SERPINE1 SERPINH1 SF3A2 SF3B3 SFI1 SFN SGK3 SGPL1 SGPP1 SGPP2 SH2D2A SHMT1 SIAH2 SIGIRR SIN3B SIRPA SIRT1 SKA1 SKI SLC13A3 SLC17A5 SLC1A1 SLC1A4 SLC1A5 SLC25A1 SLC25A13 SLC25A15 SLC25A20 SLC26A2 SLC26A6 SLC27A2 SLC27A4 SLC29A1 SLC29A3 SLC29A4 SLC2A1 SLC2A11 SLC2A12 SLC2A3 SLC30A3 SLC30A6 SLC30A8 SLC31A1 SLC35A2 SLC35B3 SLC35D1 SLC37A4 SLC39A1 SLC39A10 SLC39A6 SLC39A8 SLC3A2 SLC44A1 SLC44A2 SLC44A5 SLC4A2 SLC4A7 SLC5A2 SLC67A1 SLC6A6 SLC7A1 SLC7A2 SLC7A8 SLC8B1 SLC9A1 SLCO4A1 SLN SMAD4 SMAD7 SMAP2 SMARCA2 SMARCA4 SMARCC1 SMARCC2 SMC4 SMG6 SMG9 SMOX SMPD1 SNAP23 SNAPC1 SNAPC2 SNAPC5 SNCA SNF8 SNRPA SNRPA1 SNRPD2 SNRPD3 SNX3 SNX5 SNX9 SOCS2 SOCS4 SORBS1 SORBS3 SORT1 SOX2 SPARC SPC24 SPC25 SPCS2 SPRY1 SPRY2 SPTAN1 SPTBN1 SPTBN2 SRC SREBF2 SRM SRP54 SRPRA SRSF1 SRSF11 SRSF3 SSR2 SSR3 ST3GAL2 ST3GAL3 ST3GAL4 ST6GAL1 ST6GALNAC1 ST6GALNAC4 ST7 STAG1 STAG2 STAM2 STAR STARD4 STAT1 STAT3 STEAP3 STIM1 STING1 STK11 STK4 STRADA STRAP STT3A STX1A STXBP6 SUCLG1 SUFU SUGT1 SUN1 SUOX SUPT16H SUPT5H SUPT7L SURF4 SUV39H1 SYNE2 SYNJ2 SYT1 SYVN1 TAB2 TAF12 TAF15 TAF1A TAF1C TAF3 TAF4B TAF5 TAF9 TAF9B TAPBP TARS2 TATDN2 TAX1BP1 TBCD TBL1XR1 TCF3 TCF4 TCF7L1 TCIRG1 TCP1 TCTN1 TEAD1 TEAD2 TEAD3 TERT TESK1 TFAM TFB1M TFDP2 TFPI TFRC TGFB1 TGFB3 TGFBR2 TGIF2 TGOLN2 THBD THBS1 THEM4 THRA TIAM2 TIMM10 TIMM8A TIMP1 TINF2 TIRAP TJP1 TJP2 TK1 TKT TLE2 TLE3 TLN1 TLR1 TMEM179B TMLHE TMPO TNC TNFAIP3 TNFRSF1A TNPO1 TNRC6A TNRC6C TNS4 TNXB TOLLIP TOMM40 TOP2A TOP3A TP53 TPCN2 TPD52 TPD52L1 TPM1 TPM4 TPP1 TPR TPTE TRAPPC4 TREX1 TRIB3 TRIM14 TRIM2 TRIM21 TRIM26 TRIM28 TRIM3 TRIM32 TRIM33 TRIM35 TRIM37 TRIM62 TRIM68 TRIP11 TRPC4AP TRPM4 TRPM7 TSC2 TSN TUBB TUBB1 TUBB3 TUBGCP3 TXNIP TXNRD1 TYMS UBA1 UBA2 UBC UBE2D3 UBE2E3 UBE2I UBE2J1 UBE2K UBE2Q1 UBE2S UBE2W UBE3C UBOX5 UBR1 UBR4 UCK2 UCP2 UGCG UHRF1 UNG UPP1 UROS USP1 USP11 USP22 UTS2 VAMP2 VAPA VAT1 VAV2 VCL VCP VEGFA VEGFB VEGFC VEGFD VIM VPS29 VPS35 VPS37A VPS37B VPS37D VPS45 VPS4A VPS72 VTA1 WARS1 WASF2 WBP1 WDR77 WIPF1 WIPF3 WIPI1 WNK1 WNK2 WNT1 WWOX XBP1 XPO5 XRCC1 XRN1 YBX1 YWHAG YWHAZ ZAP70 ZC3H7B ZDHHC18 ZDHHC21 ZFP36 ZFP36L1 ZFP36L2 ZMYM2 ZNF10 ZNF114 ZNF133 ZNF189 ZNF2 ZNF211 ZNF213 ZNF222 ZNF226 ZNF230 ZNF253 ZNF263 ZNF273 ZNF282 ZNF3 ZNF304 ZNF311 ZNF317 ZNF337 ZNF33A ZNF33B ZNF354A ZNF398 ZNF426 ZNF436 ZNF496 ZNF519 ZNF548 ZNF573 ZNF585A ZNF641 ZNF664 ZNF681 ZNF689 ZNF692 ZNF703 ZNF706 ZNF707 ZNF708 ZNF746 ZNF764 ZNF775 ZNF785 ZNRF3 ZWILCH ZZZ3

Column: DataSheet2.XLSX-CombinedTargets-Not_Mapped_by_Reactome
Caption: Click here for additional data file
Genes (2033): AAGAB AAK1 ABCB9 ABCF1 ABHD12 ABHD16A ABHD2 ABHD4 ABRACL ABRAXAS2 ABTB2 ACAP3 ACCS ACP6 ACRBP ACSF2 ACTMAP ACTR8 ADAM19 ADAT2 ADCK2 ADIPOR2 ADISSP ADNP ADO AFAP1L2 AFF1 AFF3 AFF4 AFG3L2 AGBL5 AGFG2 AGTRAP AHNAK AIF1L AK4 AK9 AKIRIN2 AKNA AKR1A1 AKTIP ALDH3A2 ALKBH5 ALS2 AMHR2 AMN1 AMZ2 ANGEL2 ANKFY1 ANKHD1 ANKLE1 ANKMY1 ANKRD10 ANKRD13D ANKRD17 ANKRD27 ANKRD28 ANKRD52 ANKS1A ANXA11 ANXA3 ANXA4 ANXA5 AP1G2 AP3S2 AP5Z1 APBA2 APBB2 APEH APEX2 APLP2 APOO ARAF ARC AREG AREL1 ARF6 ARGLU1 ARHGAP42 ARHGEF10L ARHGEF26 ARHGEF5 ARL15 ARL17A ARL2BP ARL5B ARL6IP5 ARL6IP6 ARMC8 ARMCX3 ARMCX5 ARRDC4 AS3MT ASAP3 ASF1B ASH1L ASPHD2 ASTN2 ASXL1 ASXL2 ATAD2 ATAD5 ATE1 ATF7 ATG14 ATG4B ATG4D ATG9A ATL2 ATMIN ATN1 ATOH8 ATOSB ATP5IF1 ATPAF1 ATRN ATXN2L ATXN7L2 AUNIP B3GALNT1 B3GALNT2 BABAM1 BABAM2 BACE2 BAG6 BAIAP3 BARD1 BBLN BBX BCAM BCAR3 BCAS4 BCCIP BCKDK BCL2L13 BCL7B BCLAF1 BCORL1 BDNF BEGAIN BEND4 BICDL1 BICRA BIN1 BIRC6 BKGD BLTP1 BLTP3A BMP2K BMP8B BPNT2 BRD2 BRD3 BRWD1 BSCL2 BTBD19 BTF3L4 BTG1 BTG2 C10orf88 C11orf68 C16orf46 C17orf100 C18orf21 C18orf54 C19orf84 C1QL1 C1QTNF6 C1RL C1orf159 C1orf198 C1orf210 C1orf56 C1orf74 C22orf23 C2CD2 C2CD2L C3orf38 C3orf80 C4orf46 C5orf22 C5orf24 C5orf63 C6orf136 C6orf141 C6orf62 C6orf89 C8orf58 C9orf72 CACNA2D4 CALB2 CALCOCO2 CAMK1 CAMKMT CAMTA1 CAMTA2 CAND2 CANT1 CAPN12 CAPN2 CAPN3 CAPN5 CAPRIN1 CARF CARHSP1 CARMIL2 CASKIN2 CASP8AP2 CBFA2T3 CBFB CBLC CC2D1A CCDC116 CCDC14 CCDC150 CCDC163 CCDC167 CCDC169 CCDC50 CCDC74A CCDC82 CCDC85B CCDC85C CCDC88A CCDC92 CCDC97 CCN1 CCNF CCNG2 CCNI CCNJL CCNK CCNL2 CCPG1 CCSER2 CD22 CD68 CDAN1 CDC42EP1 CDC42EP4 CDC42SE1 CDC42SE2 CDC50A CDCA4 CDCA7 CDH26 CDIP1 CDK16 CDK17 CDK18 CDK20 CDK3 CDKAL1 CDKN1C CDKN2AIP CDKN3 CDPF1 CDV3 CDYL CECR2 CELSR3 CEMIP CENPB CEP170 CEP55 CEP57L1 CEP68 CFAP157 CFAP161 CFAP298 CFAP410 CFAP418 CFAP43 CFHR2 CFL2 CGGBP1 CHAF1A CHCHD10 CHD1 CHD6 CHERP CHIC1 CHLSN CHML CHRAC1 CHRNA10 CHTF8 CIB2 CIBAR1 CIC CIDEC CIP2A CIRBP CISD3 CIT CITED1 CITED2 CIZ1 CKAP2 CLEC11A CLEC2D CLEC4M CLIC4 CLN3 CLN6 CLPTM1 CLSTN1 CMIP CMTR2 CNFN CNIH1 CNKSR3 CNNM3 CNPPD1 CNRIP1 CNTNAP3 CNTNAP3B COA1 COA7 COBLL1 COG2 COG5 COMMD1 COMMD9 COMTD1 COPS3 COPS7A COPS7B COQ8B COQ9 CORIN CORO1B CORO1C CORO2B CORO6 CPA4 CPEB2 CPEB4 CPNE1 CRBN CREB3 CREB3L2 CREBRF CREBZF CRELD1 CREM CRIPT CRISPLD2 CRLF1 CRTC2 CRTC3 CRYAA CRYBG2 CRYL1 CSE1L CSMD2 CSNK1G1 CSRP1 CSTB CT45A1 CT45A2 CTAG2 CTBS CTDSP1 CTTN CTTNBP2NL CUEDC1 CWC25 CWF19L1 CXorf38 CXorf65 CYB561 CYB561A3 CYB561D2 CYB5B CYB5D1 CYB5R2 CYFIP1 CYREN CYRIB CYSRT1 CYTH1 DAP DAXX DBF4B DBN1 DBNDD1 DCAF10 DCAF15 DCAF16 DCAF4 DCAF7 DCAKD DCBLD2 DCLRE1A DCLRE1B DCTPP1 DDA1 DDAH1 DDAH2 DDX10 DDX17 DDX21 DDX24 DDX39B DDX56 DECR2 DEDD DEF8 DENND10 DENND1A DENND2B DENND6A DEPDC1 DEPP1 DERL1 DESI1 DGCR2 DGLUCY DHDH DHRS13 DHRS7B DHX37 DHX40 DIAPH1 DIAPH2 DIPK1A DIPK2A DIS3L2 DISP1 DIXDC1 DLGAP3 DMAC2 DMBT1 DMKN DMPK DMRT1 DMWD DNAAF4 DNAJA3 DNAJB12 DNAJB6 DNAJC10 DNAJC15 DNAJC2 DNAJC21 DNAJC4 DNAJC9 DNAL1 DNASE1L1 DNMBP DOK3 DOK7 DONSON DORIP1 DPP3 DPPA4 DRAM1 DRC4 DRG1 DSCC1 DTL DTNA DTNB DUSP10 DUSP16 DUSP8 E2F7 E2F8 EAF1 EBF3 ECD ECE1 ECH1 ECM1 ECPAS EEF2KMT EEIG1 EFCAB14 EFHD2 EHBP1 EIF2AK1 EIF2AK4 EIF4EBP2 EIF4ENIF1 ELAPOR1 ELAVL2 ELF1 ELK3 ELL2 ELMOD1 EMC1 EME1 EMP1 EMP2 EMSY ENKD1 ENPP3 ENTPD3 ENTPD4 EPB41L2 EPB41L4A EPM2AIP1 EPS8L2 EQTN ERAL1 ERGIC1 ERGIC2 ERLIN1 ERLIN2 ERP44 ESPN ESYT1 ESYT2 ETFRF1 ETV5 ETV6 EVI5 EVI5L EXD2 EXOSC10 EZH1 F8A1 FAAP20 FABP3 FAF2 FAHD1 FAM111A FAM111B FAM120AOS FAM120C FAM124A FAM149B1 FAM167A FAM171A1 FAM174A FAM178B FAM204A FAM209B FAM20A FAM20B FAM219A FAM222A FAM222B FAM24B FAM32A FAM3A FAM3C FAM53B FAM76A FAM76B FAM81A FAM86B1 FAM89B FARP1 FASTK FASTKD5 FBH1 FBRS FBRSL1 FBXL12 FBXL17 FBXL19 FBXL2 FBXL6 FBXO10 FBXO11 FBXO32 FBXO34 FBXO42 FBXO46 FBXO9 FCGBP FCHO1 FCMR FCSK FEM1A FERMT1 FEZ1 FGD6 FGFBP1 FHIT FIGN FIP1L1 FITM2 FKBP3 FKBP8 FLOT2 FMNL2 FNBP1L FNDC3A FNDC3B FNDC4 FOSL1 FOXA1 FOXF1 FOXJ2 FOXL2 FOXN2 FOXN3 FOXP1 FOXP2 FOXP4 FOXRED2 FRG1 FRK FRMD4A FSAF1 FSCN1 FTSJ1 FUT1 FUT2 FUT3 FXR1 FYRD1 G3BP1 G3BP2 GAPVD1 GAREM2 GARRE1 GAS2L3 GASK1A GATD3 GCFC2 GCNT2 GCOM1 GDAP1 GDAP2 GDF11 GDF15 GDPD5 GET3 GGA2 GGA3 GGH GHDC GIGYF2 GINM1 GINS3 GK5 GLI4 GLIS2 GLMP GLRX5 GLTP GMEB1 GMFB GNPDA1 GOLGA7 GOLGA8B GOLPH3L GON4L GOSR1 GPALPP1 GPATCH2 GPATCH2L GPATCH4 GPN2 GPR137C GPR143 GPR158 GPR183 GPR3 GPR63 GPRASP3 GPRC5C GPS1 GPSM1 GPSM2 GRHL2 GRINA GRK6 GRN GSE1 GSTK1 GTF2I GTF2IRD2 GTSE1 GUCD1 GUF1 H1-10 H2AJ H2AZ2 H6PD HACD1 HACE1 HAUS5 HBP1 HDLBP HEATR1 HEATR3 HEATR5A HECTD2 HELLS HERC6 HERPUD2 HES2 HGH1 HID1 HIGD2A HMCES HMGN4 HNRNPDL HNRNPUL2 HOMER1 HOXA13 HOXB13 HOXB8 HOXC4 HOXC9 HP1BP3 HPCAL1 HPS1 HROB HS1BP3 HSD11B2 HSPA13 HSPA14 HUS1B HYCC1 HYCC2 ICA1 ICMT ID3 ID4 IER5 IER5L IFFO1 IFI27L1 IFRD2 IGBP1 IGDCC4 IGSF3 IGSF9 IK IKZF1 IKZF4 IKZF5 IL17RB IL17RC IL17RE IL18BP IL21R IL22RA1 IL40 IL9R ILF2 ILF3 ILRUN IMMT IMP4 INA INF2 INTS10 INTS3 INTS8 INTS9 IPO9 IQGAP3 IQSEC2 IRF2BP1 IRF2BP2 IRGQ IRX3 ISOC1 IST1 ITFG2 ITPRID2 ITSN2 JCAD JDP2 JMJD4 JOSD2 JPH1 JPT1 KANK3 KBTBD4 KBTBD6 KCNE2 KCNE3 KCTD12 KCTD15 KCTD21 KCTD5 KCTD7 KDELR1 KEL KHDC1 KHDRBS1 KHNYN KIAA0513 KIF12 KIF18B KIFC2 KIN KLF10 KLF12 KLF7 KLHDC8B KLHL15 KLHL17 KLHL18 KLHL23 KLHL28 KLHL7 KNSTRN KRI1 KRT222 KRT32 KRTDAP KSR1 KTN1 KXD1 L3HYPDH L3MBTL3 LAD1 LAMP3 LARGE2 LARP1 LARP4 LCORL LCP1 LDAH LDLRAD3 LEKR1 LETM2 LGALS1 LGALS8 LHPP LHX2 LIAT1 LIMA1 LIMCH1 LIMD2 LIME1 LIN28B LIN7A LINS1 LIPT1 LITAF LLGL2 LLPH LMAN2L LMBR1L LMF1 LMF2 LMNTD2 LNPK LONRF1 LONRF2 LPXN LRMDA LRP11 LRP3 LRRC23 LRRC28 LRRC40 LRRC46 LRRC49 LRRC8A LRRC8C LRRC8D LRRC8E LSM12 LSR LTAP1 LTBR LTN1 LUC7L2 LUZP1 LY6E LY6G5C LYPD3 LYPD6 LYPD8 LYPLAL1 LYSMD2 LYST LZIC LZTS2 MAF1 MAGEA12 MAGEA2 MAGEA2B MAGEA3 MAGEA6 MAGEB2 MAGI1 MAL2 MAN2B1 MAP1A MAP1B MAP3K11 MAP3K21 MAP3K9 MAP4 MAP7D3 MAPK1IP1L MAPK8IP1 MAPRE2 MAPRE3 MARF1 MARK1 MARK3 MAST4 MB MBD1 MBD5 MBD6 MBLAC1 MBLAC2 MBNL1 MCL1 MCMBP MCRIP1 MCRIP2 MCTP2 MCTS1 MDM4 MEAK7 MECP2 MECR MED28 MELK MESD METTL1 METTL23 METTL26 METTL27 MEX3C MFF MGAT5B MIA3 MICAL1 MICALL1 MIDEAS MIEF1 MIEN1 MIER1 MIER2 MIER3 MIF4GD MIGA1 MIGA2 MIMS1 MINDY4 MISO1 MISP MKI67 MKLN1 MKNK2 MLF2 MLLT1 MLLT3 MLLT6 MLXIP MMGT1 MNT MOAP1 MOB3A MOB3B MOB3C MOB4 MON1B MORC2 MORN4 MPEG1 MPHOSPH6 MPHOSPH8 MPHOSPH9 MPP3 MPV17L2 MPZL2 MRM3 MRPS2 MRS2 MRTFA MSANTD2 MST1R MSX2 MT1F MTCL1 MTCL2 MTDH MTERF2 MTERF4 MTFR1L MTFR2 MTHFSD MTMR10 MTMR12 MTMR9 MTO1 MTPN MTSS1 MTURN MTX3 MXI1 MXRA7 MYADM MYCBP MYCN MYG1 MYNN MYO18B MYO19 MYO1D MYOF MYPOP MYRF MYSM1 N4BP1 NAA11 NAA60 NAAA NAB1 NABP1 NACC1 NAGPA NALF2 NANOS1 NAP1L1 NAP1L5 NAPG NASP NAT16 NAV1 NAV2 NAV3 NAXE NBL1 NBR1 NCAM2 NCBP3 NCDN NCEH1 NDC1 NDFIP1 NDRG1 NDUFAF6 NECAP2 NEIL3 NEK3 NENF NETO2 NF1 NF2 NFATC2IP NFE2L1 NFKBID NFRKB NFX1 NHERF1 NHERF2 NHLRC2 NHSL3 NIBAN1 NICN1 NINJ1 NIPA2 NIPSNAP1 NIPSNAP3A NKAPD1 NKD2 NKIRAS2 NKTR NLE1 NLGN2 NLGN3 NLRP11 NME7 NMRAL1 NOL10 NOL11 NOL3 NPIPB4 NPNT NPRL3 NPTXR NRBP2 NRDE2 NREP NRGN NRIP3 NRSN2 NSG1 NSMCE4A NSUN5 NTNG1 NTNG2 NTPCR NUB1 NUCB1 NUCB2 NUCKS1 NUCLEOLIN NUDT12 NUDT19 NUDT22 NUFIP1 NUFIP2 NUMBL NUTF2 NXPE1 NXPE3 NXPH4 NYAP1 OAF ODR4 OGFOD1 OGFRL1 OPA1 OPA3 ORAI3 ORMDL2 ORMDL3 OSBPL7 OSGEPL1 OSGIN1 OSR2 OTX2 PABIR2 PABPC1L PACC1 PACS2 PAFAH1B3 PALLD PALM3 PAPOLG PAQR4 PAQR5 PAQR7 PARD3B PARP16 PARP6 PAX8 PAX9 PAXBP1 PAXX PCBP4 PCDHGA4 PCGF5 PCIF1 PCLAF PCLO PCSK7 PCYOX1 PCYOX1L PDAP1 PDCD4 PDE12 PDGFRL PDLIM1 PDLIM2 PDLIM7 PDRG1 PDZK1IP1 PEA15 PEAR1 PEDS1 PEF1 PEG10 PERP PGAP4 PGM2L1 PHACTR4 PHB1 PHF12 PHF6 PHF7 PHLDA1 PIDD1 PIERCE2 PIM1 PIMREG PIN4 PINK1 PIP4P2 PITHD1 PITPNC1 PITPNM2 PITPNM3 PKIA PKN2 PKN3 PKP2 PKP4 PLA2G15 PLAGL1 PLAGL2 PLEKHA1 PLEKHA5 PLEKHF1 PLEKHG4B PLEKHG6 PLEKHH2 PLEKHH3 PLEKHO2 PLGLB2 PLIN3 PLPBP PLPPR2 PLPPR4 PNISR PNPLA6 POC1A POC5 PODXL POFUT3 POFUT4 POGK POGZ POLDIP2 POLI POLM POLR2M POMT2 POMZP3 PON2 POP1 POPDC1 POU6F1 PPDPF PPDPFL PPIG PPM1M PPME1 PPP1R10 PPP1R11 PPP1R12C PPP1R14C PPP1R15B PPP1R18 PPP1R1C PPP1R21 PPP1R37 PPP1R3E PPP2R3A PPP6C PPP6R2 PPP6R3 PRADC1 PRAF2 PRC1 PRDM11 PRDX4 PRELID1 PRELID3A PREX1 PRIMA1 PRKX PRMT3 PRODH2 PROM2 PRORP PROSER1 PRPF31 PRPF38B PRPF40A PRR11 PRR12 PRR19 PRR22 PRRC2B PRRC2C PRRG4 PRRT1 PRSS8 PSD3 PSD4 PSMG1 PSRC1 PTK6 PTMS PTP4A1 PTP4A2 PTP4A3 PTPN12 PTPN13 PTPN14 PTPN18 PTPN21 PTPN23 PTPN4 PTPRG PTPRH PTPRK PTPRM PTPRN2 PTPRR PUM2 PURB PUS10 PUS7 PWP2 PWWP2A PXDC1 PXK PXT1 QRSL1 QSER1 R3HDM1 R3HDM4 RAB12 RAB17 RAB21 RAB22A RAB25 RAB36 RAB3GAP1 RAB3GAP2 RAB40A RAB40C RAB43 RABEPK RABGAP1 RABGGTA RABGGTB RABIF RAD51AP1 RAD54B RAD54L2 RAI14 RALGPS2 RAMAC RANBP10 RANBP3 RAP1GDS1 RAP2A RAPGEF2 RAPGEFL1 RAPH1 RASA2 RASIP1 RASSF7 RAVER2 RBM12 RBM14 RBM15B RBM23 RBM26 RBM33 RBM38 RBM45 RBM47 RBMS2 RBPMS RBPMS2 RC3H2 RCAN1 RCN1 RECK REEP3 REEP6 REM2 REPS1 REPS2 RETREG1 REX1BD REXO1 REXO2 RFTN1 RFX1 RFX2 RFX3 RFXANK RFXAP RGCC RHBDD2 RHBDF1 RHNO1 RHO RHOBTB3 RHPN1 RIF1 RIMKLB RIMS3 RIMS4 RIN1 RIN3 RIPOR1 RLIG1 RMI1 RNASE4 RNASEH1 RNASEH2B RNASEH2C RNASEK RNF10 RNF11 RNF141 RNF144A RNF145 RNF167 RNF168 RNF181 RNF183 RNF187 RNF19A RNF208 RNF216 RNF24 RNF26 RNF38 RNF39 RNF40 RNF44 RNFT1 RO60 ROGDI RP1 RPAP1 RPF1 RPP25 RPP30 RPRD1A RPUSD1 RPUSD3 RRAGA RRAGC RRAGD RRBP1 RRP12 RRP1B RRP36 RSPH3 RSRC1 RSRP1 RTCA RTF2 RTKN2 RTL10 RTL8A RTL8C RTN4 RTN4IP1 RTTN RUBCN RUFY1 RUFY2 RUFY3 RUNX1 RUNX3 RUSF1 RWDD2B RXYLT1 S100A11 S100A16 S100A2 S100A3 SAC3D1 SACK1A SAFB2 SAMD10 SAMD4A SANBR SAR1A SATB2 SBF1 SCAF4 SCAI SCAMP2 SCAMP4 SCARB2 SCD SCD5 SCML2 SCNM1 SCPEP1 SCYL3 SDAD1 SDR39U1 SEC14L2 SEC16A SEC22A SEC22C SEC63 SECISBP2L SEL1L3 SELENOM SELENON SEMA3F SEMA3G SEMA4B SEMA4C SEMA4F SEMA4G SENP6 SEPHS1 SERF1A SERF1B SERF2 SERGEF SERINC1 SERINC2 SERPINA3 SERPINB1 SERPINB5 SESN2 SETD3 SEZ6L2 SFMBT2 SFR1 SFT2D1 SFT2D2 SFXN1 SFXN2 SFXN3 SFXN5 SGSM2 SGTA SH3BGRL SH3BGRL3 SH3BP2 SH3BP5 SH3GL1 SH3PXD2A SH3RF1 SH3RF2 SHANK2 SHARPIN SHCBP1 SHFL SHISA4 SHKBP1 SHLD2 SHMT2 SHOC2 SIAE SIDT2 SINHCAF SIPA1L1 SIRT2 SIRT5 SIRT6 SIX2 SIX3 SIX4 SIX5 SLAIN2 SLAMF1 SLC10A3 SLC10A7 SLC12A9 SLC16A14 SLC16A4 SLC16A5 SLC25A19 SLC25A22 SLC25A29 SLC25A3 SLC25A36 SLC25A39 SLC25A44 SLC25A46 SLC25A51 SLC2A14 SLC2A4RG SLC33A2 SLC35A4 SLC35E4 SLC35F6 SLC35G1 SLC35G2 SLC37A3 SLC38A12 SLC38A7 SLC39A13 SLC39A9 SLC45A3 SLC48A1 SLC4A11 SLC66A3 SLC6A16 SLF2 SLX4 SMARCA1 SMC6 SMIM1 SMIM13 SMIM15 SMIM20 SMIM29 SMKR1 SMTNL2 SMU1 SMYD5 SNAI1 SNAI3 SNCG SNED1 SNIP1 SNPH SNTB2 SNX12 SNX15 SNX17 SNX25 SOBP SOCS5 SOCS7 SON SOSTDC1 SOX4 SOX5 SOX6 SP140L SP2 SP4 SPATA2 SPATA20 SPATA31A7 SPATA33 SPATS2L SPDEF SPEG SPI1 SPIN4 SPINT1 SPIRE2 SPRYD4 SPSB3 SRCAP SREK1IP1 SRGAP2C SRR SRRD SRRM2 SSBP3 SSH1 SSH2 SSX1 SSX2 SSX3 SSX5 STAMBP STC1 STC2 STIL STK16 STK17B STK25 STK32C STK38L STK40 STMN1 STMP1 STN1 STOM STRBP STRIP1 STRIP2 STRN3 STX17 STX18 STX5 STXBP5 STYXL1 SURF2 SUSD2 SUSD3 SWI5 SWT1 SYNC SYNGR1 SYNGR2 SYNGR4 SYNJ2BP SYNRG SYPL1 SYT15 SYT16 SZRD1 SZT2 TACSTD2 TAGLN TAGLN2 TANC2 TAOK2 TASOR TASOR2 TATDN3 TAX1BP3 TBC1D10A TBC1D13 TBC1D17 TBC1D2 TBC1D23 TBC1D25 TBC1D30 TBC1D31 TBCK TBL3 TBX18 TCEA2 TCF19 TCOF1 TCTA TENT5A TES TESK2 TEX261 TEX264 TFAP2A TFCP2 TFCP2L1 TFE3 TFEB TFG TFIP11 TGDS TGFA TGFB1I1 TGM2 THAP12 THAP2 THAP9 THEM6 THOC2 THOC6 TICRR TIFA TIGAR TIGD6 TIGD7 TIMMDC1 TLCD4 TM9SF3 TM9SF4 TMBIM1 TMC8 TMCC1 TMED1 TMED10 TMED4 TMED6 TMED8 TMEFF1 TMEM106C TMEM109 TMEM116 TMEM131L TMEM140 TMEM141 TMEM143 TMEM150C TMEM161A TMEM164 TMEM181 TMEM184B TMEM200A TMEM200B TMEM201 TMEM205 TMEM219 TMEM243 TMEM245 TMEM25 TMEM250 TMEM256 TMEM33 TMEM37 TMEM39A TMEM59L TMEM79 TMEM86B TMEM92 TMEM97 TMOD2 TMOD3 TMPPE TMPRSS4 TMSB10 TMT1B TMTC3 TMUB1 TMUB2 TNFAIP1 TNFAIP2 TNFRSF12A TNFRSF25 TNFRSF6B TNFSF15 TNK1 TNPO3 TNRC18 TNS2 TOB1 TOB2 TOM1 TOM1L2 TOP6BL TOR1A TOX4 TP53I11 TP53I13 TP53INP1 TP53INP2 TP73 TPBG TPPP TPX2 TRAF7 TRAIP TRAK1 TRAM2 TRAPPC1 TRAPPC13 TRAPPC14 TRAPPC6B TRERF1 TRIB1 TRIM13 TRIM58 TRIM59 TRIM7 TRIT1 TRMT10B TRMT61A TROAP TRPS1 TSACC TSEN15 TSGA10 TSKU TSLIG2 TSPAN1 TSPAN12 TSPAN14 TSPAN18 TSPAN3 TSPAN4 TSPYL1 TSR2 TTC19 TTC28 TTC38 TTC6 TTC7B TTL TTLL1 TTLL12 TTPAL TUFT1 TULP4 TXNDC16 TXNL1 TXNL4B TYRO3 TYRP1 TYW5 U2SURP UACA UBAC1 UBAC2 UBALD2 UBAP2 UBAP2L UBASH3B UBIAD1 UBL3 UBL7 UBN2 UBP1 UBQLN1 UBQLN2 UBR7 UBTD1 UBXN2B UFC1 UGT8 UHMK1 UHRF2 ULBP2 ULK1 UQCC6 URI1 USH1C USH2A USP12 USP2 USP20 USP25 USP3 USP30 USP36 USP38 USP46 USP47 USP54 USP6NL UTP14A UVSSA VAMP3 VASH2 VASN VCF1 VEPH1 VGLL4 VMA21 VPS26B VPS26C VPS33A VPS39 VPS52 VPS54 VSIR VSNL1 VTI1B VWA1 VWCE WAC WASHC5 WBP11 WDHD1 WDR27 WDR33 WDR4 WDR45B WDR62 WDR7 WDR70 WDR73 WDR76 WDR83OS WDTC1 WHAMM WIPI2 WIZ WRN WSB2 WTAP WWC3 XK XPO4 XRCC3 XYLT1 XYLT2 YAF2 YIPF2 YKT6 YPEL3 YTHDC1 YY1 YY1AP1 ZBED1 ZBED3 ZBTB20 ZBTB21 ZBTB25 ZBTB3 ZBTB38 ZBTB4 ZBTB46 ZBTB48 ZC3H12C ZC3H14 ZC3H3 ZC3H4 ZC4H2 ZCCHC17 ZCCHC3 ZDHHC12 ZDHHC16 ZDHHC19 ZDHHC2 ZDHHC4 ZDHHC6 ZDHHC8 ZEB1 ZEB2 ZER1 ZFAND3 ZFAT ZFP41 ZFPL1 ZFR ZGRF1 ZHX2 ZIC5 ZMIZ2 ZMYM3 ZMYND11 ZNF107 ZNF16 ZNF207 ZNF280B ZNF280C ZNF281 ZNF318 ZNF319 ZNF35 ZNF358 ZNF367 ZNF385C ZNF395 ZNF397 ZNF414 ZNF428 ZNF467 ZNF501 ZNF503 ZNF512B ZNF513 ZNF521 ZNF524 ZNF575 ZNF576 ZNF580 ZNF581 ZNF592 ZNF598 ZNF618 ZNF623 ZNF639 ZNF644 ZNF76 ZNF768 ZNF780A ZNF789 ZNF804A ZNF81 ZNF879 ZNF93 ZNFX1 ZNRF1 ZNRF2 ZSCAN22 ZSCAN5A ZSCAN9 ZSWIM1 ZSWIM7 ZYX

Column: DataSheet2.XLSX-miRTarBase-Target
Caption: Click here for additional data file
Genes (455): ACSL1 ACSL4 ACSL6 ACSS1 ACTG1 ADARB1 ADNP ADO AFAP1L2 AGO1 AHNAK AIMP2 AKR1B1 AKR7A2 AKR7L ALDH9A1 ALS2 ANAPC5 ANXA4 AP2A1 AP2A2 AP2B1 AP2M1 APEH ARF6 ARHGAP1 ATXN2L AXIN2 AXL BAG6 BCL2 BCL2L13 BCLAF1 BIRC3 BIRC6 BLTP3A BMP7 BTF3L4 CAD CALD1 CAMTA1 CAPG CAPN1 CAPRIN1 CAPZB CARF CCL22 CCND1 CCND3 CCNE2 CCNL1 CCT3 CD44 CDAN1 CDC20 CDC25A CDC25C CDC5L CDK4 CDK6 CDKN2A CDKN2AIP CDKN2C CDON CEBPB CEP170 CFL1 CHERP CKAP5 CLTB CMAS CMPK1 CORO1B CPT2 CRYAA CSE1L CTNNB1 CTTN CXCL9 CYP51A1 CYTH1 D2HGDH DCTPP1 DDAH2 DDX10 DDX21 DDX24 DDX56 DEGS1 DHCR7 DHX38 DIABLO DLL1 DNAJB6 DNAJC5 DRG1 DSP DTYMK DUT E2F1 E2F3 E2F5 ECD EFHD2 EFNB1 EHD1 EIF4G1 EMP1 EPB41L2 EPHA2 EPHA5 EPS8L2 ERCC6L ERLIN1 ERLIN2 EXT2 FAH FAM3C FAM76A FEN1 FH FIGN FOSL1 FOXP1 FXR1 G3BP2 GANAB GAS1 GATA4 GDE1 GEMIN5 GFPT1 GIGYF2 GNPDA1 GORASP2 GPI GRB2 GRINA GRM7 GTF3C1 GTF3C3 GYG1 H1-1 H1-10 H1-2 H1-3 H1-4 H1-5 H2AC1 H2AC11 H2AC12 H2AC13 H2AC14 H2AC15 H2AC17 H2AC18 H2AC19 H2AC20 H2AC21 H2AC25 H2AC4 H2AC6 H2AC7 H2AC8 H2BC1 H2BC11 H2BC17 H2BC21 H2BC26 H2BC3 H3-3A H3-3B H3-4 H3C1 H3C10 H3C11 H3C12 H3C13 H3C14 H3C15 H3C2 H3C3 H3C4 H3C6 H3C7 H3C8 H4C1 H4C11 H4C12 H4C13 H4C14 H4C15 H4C16 H4C2 H4C4 H4C5 H4C8 H4C9 HDAC1 HIBADH HMGA2 HNF4A HNRNPUL1 HOXB8 HPRT1 HSD17B10 HSPA1A HSPA1B IFNB1 IGF1R IGF2BP3 IK IMMT IMP3 IMPA1 IMPDH1 IMPDH2 INTS10 ITGA6 JAG1 KANSL2 KBTBD6 KHDRBS1 KIF11 KIF2C KIF4A KIF5B KLB KLC1 KMT2D KPNA1 KTN1 LARP1 LDHA LEF1 LLPH LRRC28 LRRC40 MAGEA12 MAGEA2 MAGEA3 MAGEA6 MAP1B MAP2K1 MAP3K1 MAP3K7 MAP3K9 MAP4 MAPK3 MCM10 MCM2 MCM3 MCM4 MCM5 MCM6 MCM7 MCMBP MDM4 ME1 MED15 MET METAP1 MFN2 MMS19 MOV10 MRE11 MRPS26 MST1 MTA2 MTAP MTDH MTMR2 MTMR9 MYB MYC MYCN MYO1C MYOF NANOG NASP NCAPG NCBP2 NDRG1 NELFCD NNT NOTCH1 NOTCH2 NT5C2 NT5E NUCKS1 NUDT5 NUFIP2 NUP42 NUP62 NUP98 OGFOD1 OPA1 PDGFRA PEA15 PHF19 PIGT PKP2 PLIN3 PNPLA6 POFUT3 POGZ POLD1 POLR2A POLR3E POP1 POU2F1 PPP1R10 PPP3R1 PPP6R3 PRIM1 PRPF40A PRR12 PRR3 PRRC2B PTCD3 PTMS PUS7 PWP2 PYCR1 RAB3GAP2 RAE1 RALB RAP2A RBCK1 RBM12 RBM15B RBM26 RBM33 RCN1 RDH11 REEP3 RNF167 RNF40 RPIA RPL37 RPS2 RPS7 RRAGA RRAS RRBP1 RRM2 RRP1B RSU1 RTN4 S100A2 SAA1 SATB2 SENP1 SEPTIN7 SERPINB1 SETD3 SFN SGPP1 SH3BGRL3 SIRT1 SLC1A5 SLC2A14 SLC2A3 SLC4A7 SLC6A16 SMARCA4 SMARCC1 SMARCC2 SNAP23 SNRPA1 SNTB2 SNX12 SNX3 SOCS4 SON SORT1 SOX2 SPI1 SPTAN1 SPTBN1 SRRM2 STAG2 STAM2 STAT1 STRAP STX1A SUPT5H SURF4 SYNE2 SYT1 TASOR TATDN2 TBL3 TCOF1 TENT5A TES TFAM TFRC TGM2 THAP12 THOC2 TIGAR TLE3 TMEM109 TMOD2 TMOD3 TNFRSF6B TNPO1 TNPO3 TNRC18 TOMM40 TP53 TPD52 TPM1 TPPP TRAIP TSN TSPAN14 TTLL12 TXNIP TXNRD1 TYMS U2SURP UBA2 UBE2S UBE3C UBP1 UBQLN2 UBR4 UCK2 UHRF1 ULBP2 USP47 UTP14A VAMP2 VCF1 VCL VEGFA VPS37B VPS45 WASF2 WASHC5 WBP11 WDR77 WNT1 XRCC1 XRN1 YBX1 YIPF2 YY1 ZAP70 ZC3H4 ZNF598 ZNF644 ZSWIM7

Column: DataSheet2.XLSX-miRTarBase-Shared_Targets
Caption: Click here for additional data file
Genes (228): ACSL1 ACSL4 ACTG1 AGO1 AHNAK AIMP2 AKR7A2 ALDH9A1 ANXA4 AP2A1 AP2A2 AP2B1 AP2M1 APEH ARHGAP1 ATXN2L AXL BAG6 BCL2 BCL2L13 BCLAF1 CAD CALD1 CAPG CAPN1 CAPRIN1 CAPZB CCNE2 CD44 CDC20 CDC25A CDK4 CDK6 CDKN2C CDON CFL1 CHERP CKAP5 CLTB CMPK1 CPT2 CTNNB1 CTTN CYP51A1 DDAH2 DDX10 DDX21 DHCR7 DHX38 DNAJB6 DRG1 DSP DTYMK DUT E2F1 E2F3 E2F5 ECD EFHD2 EHD1 EIF4G1 EPB41L2 EPHA2 ERCC6L ERLIN1 FAH FAM3C FAM76A FEN1 FH FOSL1 FOXP1 FXR1 G3BP2 GANAB GDE1 GFPT1 GIGYF2 GNPDA1 GORASP2 GRINA GTF3C3 H2AC18 H2AC6 H2BC17 H2BC21 H3-3A H3-3B H3C12 H3C3 H4C1 H4C11 H4C12 H4C15 H4C2 H4C4 H4C5 HDAC1 HIBADH HNF4A HNRNPUL1 HSD17B10 HSPA1A HSPA1B IMMT IMPDH1 ITGA6 KIF2C KIF4A KIF5B KMT2D KPNA1 KTN1 LARP1 LDHA LEF1 MAP1B MAP4 MCM2 MCM3 MCM4 MCM5 MCM6 MCM7 MCMBP MDM4 MET MFN2 MMS19 MOV10 MRE11 MTA2 MTAP MYC MYO1C MYOF NASP NDRG1 NNT NOTCH1 NOTCH2 NT5C2 NT5E NUP62 NUP98 PDGFRA PEA15 PKP2 PLIN3 POFUT3 POGZ POLD1 POLR2A POP1 POU2F1 PPP1R10 PRIM1 PTCD3 PTMS PWP2 PYCR1 RAB3GAP2 RAE1 RCN1 RDH11 REEP3 RNF40 RPIA RPL37 RRBP1 RRM2 RSU1 S100A2 SATB2 SERPINB1 SIRT1 SLC1A5 SLC2A3 SMARCA4 SMARCC1 SMARCC2 SNAP23 SOCS4 SON SORT1 SPTAN1 SPTBN1 SRRM2 STAG2 STAT1 STRAP SUPT5H SURF4 SYNE2 TATDN2 TBL3 TCOF1 TES TFAM TFRC TGM2 TMEM109 TNPO3 TOMM40 TP53 TPD52 TSN TSPAN14 TXNIP TXNRD1 TYMS UBA2 UBE2S UBE3C UBP1 UBR4 UCK2 USP47 UTP14A VAMP2 VCL VEGFA VPS37B VPS45 WASF2 XRCC1 ZAP70 ZC3H4
